Gene lists read by software from the paper's tables and supplementary files (Rummagene). Names were converted to human gene symbols, whatever the organism studied; row order is not kept.

Genes (53): CCDC141 CCR5 CD244 CHRNA3 CLDN1 CLK1 CWC22 DNAI4 EFCAB7 EVI2B FMOD GNPDA2 GPR151 HMGN5 IGF2 KBTBD3 KCNJ13 KCNJ16 KL KRCC1 LCE1F LEF1 LRATD2 MCF2 MDFIC MOSPD2 MTG2 NAPEPLD NPAS4 NT5C3A NUDT13 PANK2 PDGFD PHACTR2 PTCHD1 RBMXL1 SIMC1 SLC40A1 SLC4A5 SLC5A3 SLC5A7 SLITRK6 SOD3 SOX18 SYT9 TENT5A TLR3 TTR WDR89 WSB1 XPA ZIC1 ZIC5
Column: 12868_2020_599_MOESM1_ESM.docx-1-Gene_Symbol
Caption: were significantly upregulated in the noise group compared to the control group (Additional file **1**)  Additional file 1: Table S1. Genes that were upregulated by noise exposure by at least 1.5-fold with P≤0.05 in microarray analyses of the hippocampus. Table S2. Genes that were downregulated by noise exposure by at least 1.5-fold with P≤0.05 in microarray analyses of the hippocampus

Genes (20): CHRNA3 COLEC10 DUSP1 EGR1 FOS IGF2 KCNJ16 KL MT1A MT1M MT2A NFKBIA PER1 SLC40A1 SLC4A5 SLC5A3 SLC5A7 SLITRK6 SLPI SYT9
Column: 12868_2020_Article_599.nxml--Gene; 12868_2020_Article_599.nxml--Gene_Symbol
Caption: M (MT1M), early growth response 1 (EGR1), and dual specificity phosphatase 1 (DUSP1) (Table **3**)  The differentially expressed genes included in the pathway analysesCOLEC10PER1SLPIMT2AMT1AFOSNFKBIAMT1MEGR1DUSP1CHRNA3IGF2KCNJ16KLSLC40A1SLC4A5SLC5A3SLC5A7SLITRK6SYT9

Paper: PMC7648995
